Paper: PMC7509195
Gene lists read by software from the paper's tables and supplementary files (Rummagene). Names were converted to human gene symbols, whatever the organism studied; row order is not kept.

Column: Table_3.docx-0-Sample
Caption: of all three biological replicates exceeded 93.10% and the Q20 base percentage exceeded 97.50% (**Supplementary Table S3**)  The summary of the Illumina sequencing data  Click here for additional data file
Genes (5): FANCB, FANCC, PNMA1, PNMA2, PNMA3
